Gene lists read by software from the paper's tables and supplementary files (Rummagene). Names were converted to human gene symbols, whatever the organism studied; row order is not kept.

Genes (189): ABHD12, ACTB, ACTG1, ADCY1, ADGRV1, AFG2A, AIFM1, ALMS1, ANKH, AP1S1, ATP1A3, ATP2B2, ATP6V1B1, ATP6V1B2, BCAP31, BCS1L, BDP1, BRAF, BSND, CABP2, CACNA1D, CCDC50, CDH23, CEACAM16, CHD7, CIB2, CISD2, CLCNKA, CLCNKB, CLDN14, CLPP, CLRN1, COCH, COL11A1, COL11A2, COL2A1, COL4A3, COL4A4, COL4A5, COL4A6, COL9A1, COL9A2, COL9A3, COQ6, CRYM, DCAF17, DCDC2, DDX11, DIABLO, DIAPH1, DIAPH3, DNMT1, DSPP, ECHS1, EDN3, EDNRB, ELMOD3, EPS8, EPS8L2, ESPN, ESRRB, EYA1, EYA4, FBLN1, FGF3, FGFR1, FGFR2, FGFR3, FOXI1, FTO, GATA3, GIPC3, GJB2, GJB3, GJB6, GPSM2, GRHL2, GRXCR1, GRXCR2, GSDME, GTF2IRD1, HARS2, HGF, HMX2, HMX3, HOMER2, HOXA1, HOXB1, HSD17B4, ILDR1, KARS1, KCNE1, KCNJ10, KCNQ1, KCNQ4, KITLG, LARS2, LHFPL5, LHX3, LOXHD1, LRP2, LRTOMT, MAF, MARS2, MARVELD2, MASP1, MCM2, MITF, MSRB3, MT-CO1, MT-CO3, MYH14, MYH9, MYO15A, MYO3A, MYO6, MYO7A, NARS2, NDP, NDUFA13, NFIX, NLRP3, OPA1, OSBPL2, OTOA, OTOF, OTOG, OTOGL, P2RX2, PAX3, PCDH15, PDZD7, PEX1, PEX2, PEX26, PEX3, PEX5, PEX6, PJVK, PNPT1, POU3F4, POU4F3, PRPS1, PTPN11, PTPRQ, RAF1, RIPOR2, RMND1, SEMA3E, SERAC1, SERPINB6, SIX1, SIX5, SLC17A8, SLC19A2, SLC26A4, SLC26A5, SLC33A1, SLC4A11, SLC52A2, SLC52A3, SLC9A1, SLITRK6, SMPX, SNAI2, SOX10, STRC, SYNE4, TBC1D24, TECTA, TIMM8A, TJP2, TK2, TMC1, TMEM132E, TMIE, TMPRSS3, TMPRSS5, TNC, TP63, TPRN, TRIOBP, TSPEAR, USH1C, USH1G, USH2A, WFS1, WHRN, XYLT2
Column: 12920_2018_375_MOESM5_ESM.xlsx-Additional_file_5-Additional_file_5_Coverages_and_callabilities_for_every_tier_1_and_tier_2_gene_on_v3_samples_n_5
Caption: with less than 100% of the target bases covered by ≥20 reads in > **5**  Coverages and callabilities for every tier 1 and tier 2 gene on v3 samples. (XLSX 31 kb)

Genes (17): ACTG1, BSND, CDH23, CHD7, COL4A5, GATA3, MITF, MYO15A, P2RX2, POU3F4, PRPS1, RDX, SLC26A4, SOX10, STRC, USH2A, YES1
Column: 12920_2018_Article_375.nxml--Gene
Caption: All variants considered responsible for the SNHL phenotypes of the probands (Table **2**)  Clinical and genetic characteristics of cases with causative mutationsMYO15ANoSTRCRDXBSNDSLC26A4YesCDH23USH2AP2RX2ACTG1MITFSOX10GATA3CHD7POU3F4PRPS1COL4A5

Genes (15): ACTG1, BSND, CDH23, CHD7, COL4A5, GATA3, MITF, MYO15A, POU3F4, PRPS1, RDX, SLC26A4, SOX10, STRC, USH2A
Column: 12920_2018_375_MOESM7_ESM.xlsx-Additional_file_7-Additional_file_7_Primers_used_to_validate_causative_pathogenic_and_likely_pathogenic_variant
Caption: The Netherlands; cat.# P64-DIS. Primers used in validation PCRs are described in Additional file **7**  Primers used to validate causative (pathogenic and likely pathogenic) variants. (XLSX 13 kb)

Paper: PMC6038346
